Source: Rummagene, which extracts columns of genes from supplementary tables. Genes are given as human symbols even where the study used another organism, and not in the table's order.

Genes (5): IL2RA IL2RB MTR PLB1 TYK2
Column: main.nxml--Disease
Caption: Genetic variants related to autoimmune diseases identified or confirmed by NGS are summarized in **Table 1**  Variants associated with systemic autoimmune diseases identified or validated by NGSIRF2IL21RCD2Unidentifiedrs116018341, rs11651814, P.G755RCYP27B1rs55762744

Paper: PMC4610970
